Paper: PMC12890929
Source: Rummagene, which extracts columns of genes from supplementary tables. Genes are given as human symbols even where the study used another organism, and not in the table's order.

Column: pnas.2515002123.sapp.pdf-6-Unnamed_0; pnas.2515002123.sapp.pdf-7-Unnamed_0
Genes (19): ANXA2R ANP32B AZGP1 PITHD1 SH3BGRL OARD1 NEXN TALDO1 GLOD4 GGCT PDAP1 PA2G4 ORM1 PARK7 ARG1 DENR GOT1 HAGH SUMO3
